Gene lists read by software from the paper's tables and supplementary files (Rummagene). Names were converted to human gene symbols, whatever the organism studied; row order is not kept.

Genes (21): FGF11 HBEGF MMP14 MMP17 MMP19 MMP2 MMP25 MMP9 PDGFA PDGFB PDGFRB PLAT PLAU PLAUR SERPINE1 TGFB2 THBS1 TIMP1 TIMP2 VEGFA VEGFB
Column: Table_2.docx-0-Unnamed_0
Caption: except for VEGF which was additively increased by IL-1β combined with sustained hypoxia ( **Supplementary Table 2**)  The effects of IL-1β stimulation in normoxia or sustained/intermittent hypoxia on genes related to the plasminogen system and fibrinolysis. All fold changes are in comparison to Normoxia CTRL  Click here for additional data file

Genes (63): ACP5 ANKRD37 ARLN BHLHE40 BNIP3 BNIP3L CCL2 CCL24 CCNG2 CD300A CPVL CXCR4 DARS1 EGLN1 EGLN3 ERO1A FAM13A FBP1 GCLC GPI HIF1A HILPDA HK2 IL6 KDM3A KLF9 LDHA LEP LGALS8 LZTS2 MARCHF1 MIMS1 MTFP1 MYC NARF NFXL1 NGLY1 NIPAL1 P4HA1 PDK1 PKD2 PLIN2 PLOD2 PTX3 RLF SEMA4B SFXN1 SLC2A1 SLC2A3 SNAPC1 SPP1 TCAF2 TNS1 UFSP2 VEGFA VGLL4 VLDLR YEATS2 ZBTB1 ZNF160 ZNF292 ZNF395 ZNF654
Column: Table_3.docx-0-Gene
Caption: respectively, in comparison to monocyte stimulation with IL-1β in normoxia ( Figure 5B and **Supplementary Table 3**)  Additive/subtractive effects of combining IL-1β with hypoxia. (A) 150 most significantly changed genes in Sust hypox IL-1β (fold changes to Normoxia IL-1β) (B) All significantly changed genes (88 detected) in INTER hypox IL-1β (changes to NORMOX IL-1β)  Click here for additional data file

Genes (63): ABCC1 ALOX5 ARHGEF26 ARL10 CCL3 CCL4 CCL4L2 CCL7 CD180 CD93 CP CREBRF CXCL2 DDIT4 DGKE ECE1 EHD1 ENO2 F13A1 FAM162A FCGR2B FOSL2 FRRS1 GYS1 HDHD5 HEG1 HSPA5 IL18BP IL1A IL1B IL24 IPMK KLHL24 MAF MAP3K7CL MMP14 MNT MXI1 OXSM P4HA2 PDK3 PFKP PHF13 PIGA PNO1 POFUT4 PPP1R3E RHOBTB2 RNF217 RNF24 SLC23A2 SPTSSA TENT5A TFRC TKTL1 TM4SF19 TNFRSF10D TTC7A UAP1L1 USP37 XBP1 YARS1 ZBTB25
Column: Table_3.docx-0-Gene_1

Genes (24): ACBD5 ALOX5AP ANKZF1 AVIL BYSL CCL3L1 CXCL1 FABP3 FAM234B GPR84 HSD17B4 IL12B LGMN LYPD3 MCUB PDE3B PFKFB4 PTPRJ RAPGEF6 RNMT SLC25A3 TCEAL9 TRMT6 ZCCHC2
Column: Table_3.docx-0-Gene_2

Genes (52): ANAPC10 ASNS B9D2 BNIP3 BRMS1L CCL2 CCL24 CCL7 CD69 CLEC12B CSKMT CTSO ERMN FAM161A FBP1 FITM1 GGT1 GGTA1 H2BC12 H2BC4 HAUS7 HR LRRC69 MAP2K7 MSH2 MVD NFXL1 NOL3 NOTCH3 NUMBL PINLYP PLXNA3 PRDM15 RHOBTB2 ROGDI SCIMP SCP2 SELL SEZ6L SGSH SLX1B SPP1 THBD TMEM184B TNFRSF21 TSEN15 TUFT1 UBA5 VGLL4 ZFP28 ZNF292 ZNF444
Column: Table_3.docx-1-Gene

Genes (36): ADGRB1 APBB1 APBB2 APOC2 BAIAP2 BBC3 BBS1 CCDC170 CXorf65 DAGLA DRC8 FCGBP FTL GPRASP1 IDNK INF2 KCNJ11 L1CAM LHX4 MIB2 MICALL2 NPIPB6 NPIPB9 OLFM2 OSBPL1A PHEX PRUNE2 PTGS2 SEMA4B SNURF TBC1D8B TMEM150B TNFRSF4 TUBE1 UROS ZNF366
Column: Table_3.docx-1-Gene_1

Paper: PMC10518394
